Gene lists read by software from the paper's tables and supplementary files (Rummagene). Names were converted to human gene symbols, whatever the organism studied; row order is not kept.

Genes (824): AAK1, ABHD2, ABL2, ACOX1, ACVR1B, ADAM23, ADAMTSL1, ADAR, ADARB1, ADAT1, ADCY5, ADCY9, ADCYAP1R1, ADD1, ADD2, ADGRB3, ADGRL1, ADNP, AFAP1, AFDN, AFF3, AFF4, AGAP1, AGO2, AGO4, AGPAT4, AHDC1, AHNAK2, AKAP1, AKAP12, AKAP13, AKAP5, AKAP6, AKAP9, ALDH1L2, ALG9, ALS2, AMBRA1, AMER1, AMIGO1, AMOT, AMOTL1, ANK2, ANK3, ANKRD11, ANKRD12, ANKRD17, ANKRD44, AP2B1, APBA1, APC, ARHGAP1, ARHGAP19, ARHGAP21, ARHGAP26, ARHGAP32, ARHGAP35, ARHGAP44, ARHGEF11, ARHGEF12, ARHGEF7, ARID1A, ARID1B, ARK2C, ARL10, ARMH4, ASAP1, ASH1L, ASTN1, ASXL1, ASXL3, ATCAY, ATF7IP, ATG2B, ATN1, ATP2A2, ATP2B3, ATP6V0A1, ATP9A, ATRN, ATRX, ATXN1, ATXN2, ATXN7L1, AUTS2, B3GALT1, B3GAT1, B4GALNT1, BACE1, BACH2, BCL7A, BCL9, BCL9L, BCORL1, BCR, BDP1, BICD2, BICRAL, BIRC6, BLTP1, BOD1L1, BPTF, BRD1, BRD10, BRD3, BRI3BP, BRPF3, BSN, BTBD8, C11orf42, C2CD2L, C2CD3, C3orf70, CACNA1A, CACNA1B, CACNA1E, CACNA2D2, CACNG7, CAMSAP1, CARMIL1, CASK, CASP2, CBL, CCDC6, CCDC88A, CCSER2, CDC42BPA, CDC42BPB, CDH3, CDHR3, CDK12, CDK13, CDK19, CDK5R1, CDKL5, CDYL2, CELF1, CELF2, CELSR3, CEP104, CEP170, CEP350, CHAMP1, CHD3, CHD6, CHD8, CHERP, CHRNA4, CILK1, CLASP1, CLCN6, CLEC16A, CLIP1, CLIP3, CLPB, CLSTN1, CLSTN2, CLSTN3, CMIP, CNNM2, CNNM4, CNOT4, CNTNAP5, CPLANE1, CRACD, CREBBP, CRTC1, CSPP1, CTIF, CTNND2, CTTNBP2, CXCR5, CYFIP2, DCLK2, DCX, DENND5B, DGKD, DGKI, DIDO1, DIP2C, DISP2, DLG3, DLGAP1, DMXL1, DMXL2, DNAAF9, DNAJC13, DNAJC16, DOCK10, DOCK3, DOCK4, DOCK7, DOP1A, DOP1B, DPYSL5, DRC3, DROSHA, DSCAM, DSCAML1, DST, DSTYK, DUSP8, DYNC1H1, DYRK1A, ECPAS, EDA, EFR3B, EIF4G3, ELAPOR1, ELAVL3, ELFN2, ELOA, EMC1, EMSY, ENTPD4, EP300, EP400, EPB41L1, EPB41L4A, EPG5, EPHB1, EPS15L1, ERC1, ERC2, ERCC6, ERN1, EXOC6B, FAM120B, FAM124A, FAM135B, FAM168A, FAM20B, FAM222B, FAM234B, FAT3, FAT4, FBRS, FBXL20, FBXW2, FCHSD2, FGD1, FHIP1B, FILIP1L, FLRT1, FMN2, FMNL2, FOXJ2, FOXO3, FRAS1, FRMD4B, FRRS1L, FRY, FTO, GAB2, GABBR1, GABBR2, GABRA3, GAN, GAPVD1, GAREM1, GAS7, GATAD2B, GBF1, GFOD1, GIGYF2, GLG1, GNAO1, GNB4, GOLGA3, GOLGA4, GOLGB1, GON4L, GPATCH1, GPATCH8, GPR107, GPR21, GPR75, GPRIN2, GRHL1, GRIA2, GRIA3, GRID1, GRID2, GRIK2, GRIK3, GRIN2B, GRIP1, GRK3, GRK5, GRM2, GSK3B, HCFC1, HEATR5B, HECTD1, HECTD4, HECW1, HECW2, HELZ, HERC1, HERC2, HIVEP1, HIVEP2, HOMER2, HOOK3, HS3ST4, HTT, HUWE1, ICE1, IFNAR1, IGF1R, IGF2R, IGFBP5, IGSF3, IKZF4, IL16, IL17RD, INO80D, INPP4A, INSR, IRGQ, IRS1, ITSN1, JAKMIP2, JMJD1C, JMY, KALRN, KANSL1, KAT6A, KAT6B, KCNA2, KCNB1, KCNC1, KCND3, KCNH8, KCNJ6, KCNQ3, KCTD7, KDM2A, KDM4A, KDM4B, KDM5B, KDM5C, KDM6B, KIAA0319, KIAA0408, KIAA1549, KIAA1549L, KIDINS220, KIF1B, KIF21A, KIF21B, KIF3B, KIF3C, KIF5A, KIF5C, KLF7, KLHL1, KLHL11, KMT2A, KMT2C, KMT2E, KPNA6, KSR2, L1CAM, LARGE1, LARP1, LARP4B, LCOR, LHFPL4, LIMCH1, LINGO1, LIPI, LMO7, LMTK2, LONP2, LONRF2, LPIN2, LPP, LRIG2, LRP1, LRP1B, LRRC3, LRRC7, LRRTM2, LSAMP, LYST, LZTS1, MACF1, MADD, MAGI2, MAGI3, MAML2, MAP1A, MAP1B, MAP3K9, MAP4K4, MAP6, MAPK8IP3, MAPKBP1, MAPRE2, MAPT, MARF1, MAST1, MBD5, MDN1, MECP2, MED1, MED12, MED13L, MEF2D, MEX3A, MFHAS1, MGA, MGLL, MGRN1, MIA3, MICAL3, MID2, MNT, MON1B, MORC2, MPP2, MPRIP, MRTFA, MRTFB, MTCL2, MTCL3, MTMR4, MTOR, MTSS1, MTUS2, MYCBP2, MYO18A, MYO5A, MYO9A, MYSM1, MYT1L, NAV1, NAV2, NAV3, NBEA, NBPF1, NCAM1, NCAN, NCKAP5, NCOA1, NCOA3, NCOA6, NCOR1, NDST1, NEDD4L, NEU3, NEXMIF, NF1, NFASC, NFAT5, NFIX, NFX1, NIN, NIPBL, NLGN2, NLGN3, NLRC3, NMNAT2, NOCT, NOL4L, NOVA2, NPR2, NR2C2, NRG3, NSD1, NSD3, NTRK3, NUTM2D, NYAP2, OPHN1, OSBPL6, PACS1, PAK3, PCDH1, PCDHB11, PCDHB13, PCDHB14, PCDHB16, PCDHB2, PCDHB9, PCDHGA11, PCDHGB7, PCLO, PCNX1, PCNX2, PCYT1B, PDE4DIP, PDPK1, PDZD2, PEAK1, PER1, PHACTR1, PHC3, PHF12, PHF2, PHF20, PHLPP2, PI4KA, PIANP, PIK3C2B, PIK3CD, PIKFYVE, PITPNC1, PLCB1, PLEKHA5, PLEKHM3, PLXNA1, PLXNA2, PMS2, POGK, POGZ, POLR1A, POLR2A, POLR3A, POMK, POU2F2, POU6F1, PPP1R12B, PPP1R9A, PRDM10, PRDM2, PRICKLE2, PRPF8, PRR12, PRR14L, PRRC2B, PRRC2C, PRRG3, PSD2, PTPN23, PTPRD, PTPRJ, PTPRS, PTPRU, PUM1, PVR, QRICH1, R3HDM2, RAB3B, RABGAP1, RAD54L2, RALGAPA1, RALGPS1, RANBP2, RAPGEF1, RAPGEF2, RAPH1, RASAL2, RBM41, RBSN, RC3H1, REL, RERE, REV1, REV3L, RFPL1, RFX7, RIPOR1, RNF150, RNF214, RNF216, RNF24, RNF38, ROBO1, ROBO2, RPRD2, RTF1, RUBCN, RUSC1, RUSC2, SACK1B, SAP130, SBF2, SBK1, SBNO1, SCAF8, SCAI, SCAPER, SCN3B, SCN8A, SCUBE3, SDK1, SEC14L1, SEC16A, SEC24C, SEL1L3, SEMA3F, SEMA6A, SERTAD2, SETBP1, SETD1B, SETD2, SETX, SEZ6, SFT2D2, SH3PXD2A, SH3PXD2B, SHANK2, SHISA7, SHISAL1, SIK3, SIN3B, SKI, SLC12A6, SLC23A2, SLC35E1, SLC36A1, SLC38A7, SLC4A10, SLC4A8, SLC6A6, SLC8A2, SLC9A7, SLCO3A1, SLIT1, SLITRK1, SMARCC2, SMCR8, SMG1, SMG7, SMURF1, SNX19, SNX27, SNX29, SNX30, SOCS7, SON, SORBS1, SORCS1, SORCS3, SORL1, SOS1, SPECC1L, SPEN, SPIN3, SPPL3, SPTAN1, SPTBN1, SRC, SRCAP, SRGAP1, SRGAP2, SRGAP2B, SRRM2, SRRM4, SSH1, SSH2, ST3GAL1, ST8SIA2, STAG3, STARD5, STAU1, STX1B, STXBP1, SUFU, SUN2, SUPT6H, SYN3, SYNE1, SYNGAP1, SYNJ1, SYNRG, SYT16, SYT7, TAF1, TAF1L, TANC2, TAOK1, TAS2R4, TASOR2, TBC1D24, TBC1D8, TCAF1, TCF20, TCP11L2, TECTA, TET2, TET3, TGFBRAP1, TGOLN2, TIAM2, TIMP2, TLN2, TM9SF4, TMCC1, TMED6, TMEM108, TMEM213, TMEM229B, TMEM63B, TMPPE, TNIK, TNKS, TNPO2, TNPO3, TNR, TNRC6A, TNRC6C, TP53BP1, TRAPPC10, TRIM67, TRIO, TRMT9B, TRRAP, TSC1, TSC22D2, TSHB, TSHZ3, TTBK2, TTC17, TTC28, TTC3, TTLL11, TUBGCP4, TUG1, TULP4, TUT4, UBAP2, UBE2O, UBE4A, UBE4B, UBN2, UBQLN2, UBR4, UBR5, UGGT1, UNC79, UPF2, URB1, USF3, USP22, USP31, USP32, USP34, USP42, USP49, USP54, USP7, USP9X, VCAN, VLDLR, VPS13B, VPS13C, VPS13D, VPS39, VPS53, VTI1A, WAC, WDFY3, WIPF3, WNK1, WNK3, WWP2, XKR4, XKR7, XPO7, YEATS2, YLPM1, YY1AP1, ZBED6, ZBTB37, ZBTB40, ZC3H13, ZC3H6, ZCCHC14, ZEB2, ZFC3H1, ZFHX3, ZFP30, ZFYVE1, ZHX3, ZKSCAN1, ZKSCAN2, ZMIZ1, ZMYM3, ZMYND8, ZNF106, ZNF117, ZNF121, ZNF142, ZNF154, ZNF221, ZNF236, ZNF317, ZNF318, ZNF362, ZNF37A, ZNF382, ZNF398, ZNF407, ZNF417, ZNF418, ZNF445, ZNF460, ZNF462, ZNF471, ZNF490, ZNF532, ZNF543, ZNF555, ZNF562, ZNF570, ZNF573, ZNF585B, ZNF609, ZNF611, ZNF623, ZNF652, ZNF714, ZNF746, ZNF8, ZNF827, ZNF841, ZNRF1, ZSWIM5, ZSWIM6, ZSWIM8, ZZEF1
Column: NIHMS1777239-supplement-Supplementary_Tables_2__4-8.xlsx-Supplementary_Table-S4-Unnamed_4
Caption: 13 developmental stages and 8-16 brain structures. (See Supplementary methods and Supplementary Tables S1, **S2**)

Genes (268): ADI1, ALG14, ALG5, ANAPC11, AP2S1, ARPC3, ARV1, ATP5IF1, ATP5ME, ATP5MF, ATP5MG, ATP5MJ, ATP5MK, ATP5PD, ATP5PF, ATRAID, AURKAIP1, BACC1, BAG2, BCAP31, BLOC1S1, BOLA3, BUD31, C19orf53, C1orf122, C1orf54, C2orf76, CCNB1IP1, CD63, CDK2AP1, CGRRF1, CHCHD1, CHST7, CIAO2B, CMC4, COA5, COA6, COMMD1, COPS9, COX17, COX4I1, COX5B, COX6A1, COX6B1, COX7B, COX7C, COXFA4, CRADD, CSTB, CYC1, CZIB, DAD1, DBI, DCTD, DCXR, DGCR6L, DNAJB1, DNAJC19, DPCD, DPM3, DPY30, DUT, EBPL, ECHS1, EIF5A, ELOB, ELP6, EMC6, EMG1, EXOSC7, FIS1, GADD45GIP1, GAPDH, GATD3, GCAT, GCSH, GLRX5, GMFG, GNG11, GPR108, GPX1, GSTO1, GTF3A, HACD4, HAX1, HIGD1A, HINT2, HSCB, INO80E, ITGAE, LAGE3, LAMTOR1, LAMTOR5, LAPTM4A, MCRIP1, MDP1, MEA1, MICOS13, MIF, MORN2, MPC2, MRFAP1, MRPL14, MRPL16, MRPL17, MRPL18, MRPL2, MRPL20, MRPL22, MRPL24, MRPL34, MRPL52, MRPL53, MRPL54, MRPS15, MRPS24, MRPS28, MRPS33, MRPS7, MTCP1, MTHFS, MTIF3, MTLN, MYL5, MYL6, MYL6B, MZT2A, MZT2B, NAA20, NAA38, NAXE, NDUFA1, NDUFA11, NDUFA13, NDUFA2, NDUFA7, NDUFB1, NDUFB10, NDUFB2, NDUFB3, NDUFB6, NDUFB7, NDUFB8, NDUFC1, NDUFS3, NDUFS4, NDUFS5, NEDD8, NENF, NME1-NME2, NME2, OAZ1, OMA1, OST4, PAM16, PARK7, PDCD6, PDZD11, PEPD, PET100, PFDN1, PFDN6, PFN1, PHPT1, PIGY, PIN1, POLE4, POLR2H, POLR2L, POMP, PPA2, PPIA, PPIB, PRADC1, PRDX5, PRICKLE4, PRKAG1, PSMB1, PSME1, PSMG3, PTPMT1, PTRHD1, PTS, RAB4A, RAB5IF, RBX1, RHEB, RIDA, RNF167, RNF181, RNF7, ROMO1, RPL13, RPL31, RPL35, RPL36, RPL8, RPLP1, RPS14, RPS15, RPS19BP1, RPS24, RPS27L, RPS6, RPS9, RPSA, SAMM50, SDHB, SEC11A, SELENOH, SERF2, SKIC8, SLC25A10, SMIM19, SMIM20, SNAPC5, SNAPIN, SNRNP25, SNRPD2, SNX22, SNX3, SOD1, SPAG7, SPCS1, SRI, SRP14, SS18L2, STX8, SURF1, TEX30, THOC7, TIMMDC1, TMA7, TMED9, TMEM101, TMEM126A, TMEM126B, TMEM141, TMEM14B, TMEM14C, TMEM208, TMEM230, TMEM9, TOMM5, TOMM6, TRAPPC2L, TRMT112, TSPAN3, TXN, TXN2, TZMP1, UBL5, UBXN8, UFC1, UQCC2, UQCR10, UQCR11, UQCRH, UQCRQ, UROD, UROS, USE1, XPNPEP3, YJEFN3, ZCCHC17, ZDHHC4, ZMAT5, ZNHIT1
Column: NIHMS1777239-supplement-Supplementary_Tables_2__4-8.xlsx-Supplementary_Table-S4-Unnamed_8
Caption: 13 developmental stages and 8-16 brain structures. (See Supplementary methods and Supplementary Tables S1, **S2**)

Genes (1204): ABHD12B, ABT1, ABTB3, ACP1, ACSM3, ACTRT2, ADI1, ADRA2B, ADSL, ADSS1, AHCY, AIDA, ALG14, ALG5, ALKBH7, ALYREF, AMY1A, ANAPC11, ANAPC13, ANAPC15, ANGPT4, ANKRD2, ANP32B, ANXA2R, AP1S1, AP2S1, APEX1, APH1A, APIP, APTX, AQP10, ARHGAP18, ARL3, ARPC3, ARSH, ARV1, ATG10, ATG3, ATG4C, ATOH1, ATOH7, ATP23, ATP5F1B, ATP5F1C, ATP5IF1, ATP5MC3, ATP5ME, ATP5MF, ATP5MF-PTCD1, ATP5MG, ATP5MJ, ATP5MK, ATP5PB, ATP5PD, ATP5PF, ATP5PO, ATP6V0E1, ATP6V1B1, ATP6V1C2, ATP6V1G1, ATP6V1G3, ATRAID, AURKAIP1, AVEN, B3GNT4, B9D2, BABAM1, BAG1, BAG2, BANK1, BARX2, BCAP31, BCAS4, BCCIP, BCHE, BEND2, BEX1, BEX3, BLOC1S1, BLVRA, BMP15, BOD1, BOLA3, BOP1, BORCS7, BPHL, BRIX1, BTF3, BUD31, C12orf57, C12orf60, C12orf75, C13orf42, C14orf39, C19orf53, C19orf81, C1GALT1C1, C1QBP, C1orf122, C1orf53, C1orf54, C1orf87, C2orf76, C9orf40, CABCOCO1, CACYBP, CALCB, CAPSL, CBR1, CBX3, CCDC12, CCDC142, CCDC160, CCDC51, CCDC60, CCER1, CCNB1IP1, CCNDBP1, CCNE2, CCNQ, CCR7, CCT5, CCT7, CD58, CD63, CDC123, CDC26, CDH17, CDK2AP1, CDK7, CENPQ, CENPS-CORT, CENPV, CENPW, CERKL, CETN2, CFAP20, CFAP298, CFAP57, CFDP1, CGRRF1, CHAC2, CHCHD1, CHCHD2, CHCHD5, CHIC2, CHMP4A, CHMP4B, CHODL, CHRNB3, CHST7, CIAO2A, CIAO2B, CIBAR2, CIMAP3, CIMIP2A, CKLF, CKLF-CMTM1, CKS1B, CLDN8, CLDND1, CLEC12A, CLEC1B, CLEC4D, CLNS1A, CLP1, CLPP, CLTA, CMC4, CMTM2, CNBP, CNOT9, CNPY2, COA4, COA5, COA6, COMMD1, COMMD6, COMMD7, COMP, COPE, COPRS, COPS4, COPS5, COPS6, COPS9, COQ5, COX11, COX16, COX17, COX4I1, COX5A, COX5B, COX6A1, COX7B, COX7C, COXFA4, CPSF4L, CRADD, CRIP1, CRLS1, CRYAA, CSTB, CTCFL, CTSW, CUEDC2, CUTC, CWC15, CXorf65, CYB5A, CYC1, CYS1, CZIB, DAD1, DAPL1, DAZAP2, DBI, DCANP1, DCTPP1, DCUN1D5, DDRGK1, DDX1, DDX50, DEFA4, DEFB112, DGCR6L, DHH, DHRS7, DHRS7B, DIABLO, DLL3, DMAC2, DMBT1, DMRTA1, DNAAF2, DNAJB1, DNAJB11, DNAJC12, DNAJC15, DNAJC19, DNAJC25, DNAJC8, DNPH1, DPCD, DPH5, DPM1, DPM3, DPY30, DRAP1, DRC9, DRG1, DSCC1, DTD1, DTWD1, DUT, DYDC1, DYNLT1, DYNLT2B, E2F5, EAF2, EAPP, EBNA1BP2, EBPL, ECEL1, ECHS1, EDNRB, EEF1D, EEF1E1, EEF1G, EFCAB10, EIF2S2, EIF3G, EIF3I, EIF3K, EIF4A1, EIF4A3, EIF5A, EIF5AL1, EIF6, ELOB, ELP6, EMC2, EMC4, EMC6, EMC8, EMG1, ENO3, ENSA, ENY2, ERG28, ERH, ESRP1, ETFA, ETFB, ETV3L, EXOSC3, EXOSC4, EXOSC7, EXOSC8, EXOSC9, EYA4, FABP4, FAM120AOS, FAM133B, FAM149B1, FAM162B, FAM209A, FAM209B, FAM216B, FAM89A, FBL, FBXO22, FBXO4, FBXO47, FDX1, FEV, FGF19, FIS1, FKBP3, FN3KRP, FOLR1, FOXD3, FRMD1, FTMT, FUNDC2, FUOM, FUS, FUT5, GABPB1, GABRR1, GADD45A, GADD45GIP1, GALK1, GAPDH, GAR1, GATA5, GATB, GATC, GATD3, GCAT, GCNT3, GCSH, GDF6, GDF9, GEMIN2, GEMIN6, GFUS, GGCT, GHITM, GIPC1, GJA9, GJD2, GK3, GLMN, GLO1, GLRX3, GLRX5, GLUD1, GMFG, GNG11, GNL3, GNPAT, GON7, GPANK1, GPN1, GPN3, GPR108, GPR174, GPR6, GPX1, GPX7, GRAPL, GRHPR, GTF2A2, GTF2F2, GTF3C6, GYPA, GYPE, H1-1, H1-4, H1-5, H2AC12, H2AC13, H2AC14, H2AC17, H2AC21, H2AC25, H2AC4, H2AZ1, H2BC3, H3C11, H3C12, H3C13, H3C2, H3C3, H3C6, H3C7, H3C8, H4C11, H4C13, H4C14, H4C3, H4C4, H4C6, HABP2, HACD1, HACD3, HACD4, HACL1, HAPLN1, HAT1, HAUS7, HAX1, HDAC8, HDDC2, HDHD2, HESX1, HIBCH, HIGD1A, HIKESHI, HILPDA, HINT1, HINT2, HLA-DPA1, HLA-DPB1, HMGN1, HMGN2, HMGN3, HMX3, HNRNPA2B1, HNRNPAB, HNRNPH1, HNRNPL, HNRNPM, HOXA2, HOXA3, HOXA4, HOXA5, HOXA9, HOXB3, HOXB4, HOXB5, HOXB6, HOXB8, HOXB9, HOXD1, HOXD9, HPF1, HPGD, HS3ST3A1, HSBP1, HSCB, HSD17B10, HSD17B3, HSD17B6, HSD17B8, HSPD1, HSPE1, HTATSF1, HYLS1, HYPK, ICAM4, IDI1, IFT25, IFT43, IFT57, IFTAP, IGFBP2, IL2, IL20, IL33R, ILF2, IMMP1L, IMMP2L, ING3, INO80C, IRX6, ISL1, ISOC1, ITGAE, ITGB1BP1, ITGB3BP, ITLN2, JAGN1, KATNA1, KHDC1, KLHDC2, KLK5, KLK8, KMO, KRABD1, KRCC1, KRT10, KRT18, KRT7, KRT8, KRTAP10-11, LACTB2, LAGE3, LAMTOR1, LAMTOR5, LAPTM4A, LCT, LDHB, LHX8, LILRA5, LIPC, LLPH, LMAN2, LRMDA, LRR1, LRRC10, LRRIQ3, LSM1, LSM2, LSM3, LSM4, LSM5, LSM6, LSM7, LTB, LXN, LYL1, LYRM2, LYRM4, LYSET, MAB21L2, MACROD1, MACROH2A1, MAD2L2, MAEL, MAGED2, MAGOH, MAGOHB, MALSU1, MANBAL, MANF, MCRIP1, MDH2, MDP1, MEA1, MED20, MED27, MEMO1, METTL15, METTL18, METTL5, MICOS10, MICU2, MIF, MINAR2, MIS12, MITD1, MIX23, MMP23B, MORN2, MPC2, MPHOSPH6, MPLKIP, MRFAP1, MRGPRX2, MRM2, MRM3, MROH2B, MRPL10, MRPL11, MRPL13, MRPL14, MRPL15, MRPL16, MRPL18, MRPL2, MRPL20, MRPL21, MRPL22, MRPL23, MRPL24, MRPL27, MRPL32, MRPL33, MRPL34, MRPL36, MRPL39, MRPL41, MRPL46, MRPL47, MRPL51, MRPL52, MRPL53, MRPL54, MRPL57, MRPL58, MRPL9, MRPS11, MRPS14, MRPS15, MRPS18B, MRPS18C, MRPS21, MRPS22, MRPS23, MRPS24, MRPS26, MRPS28, MRPS31, MRPS33, MRPS34, MRPS7, MS4A3, MSRB2, MTCP1, MTERF2, MTHFS, MTIF3, MTLN, MTRES1, MVB12A, MXD3, MYCBP, MYDGF, MYL5, MYL6, MYL6B, MZT2A, MZT2B, NAA20, NAA38, NABP2, NAE1, NANS, NAP1L1, NAP1L4, NAXE, NCCRP1, NDN, NDUFA1, NDUFA11, NDUFA12, NDUFA13, NDUFA2, NDUFA3, NDUFA6, NDUFA7, NDUFA8, NDUFA9, NDUFAB1, NDUFAF2, NDUFAF6, NDUFB1, NDUFB10, NDUFB2, NDUFB3, NDUFB4, NDUFB5, NDUFB6, NDUFB7, NDUFB8, NDUFC1, NDUFC2, NDUFC2-KCTD14, NDUFS3, NDUFS4, NDUFS5, NDUFS6, NDUFS8, NDUFV2, NECAB2, NEDD8, NEDD8-MDP1, NELFE, NENF, NEUROD1, NFU1, NGDN, NHLRC4, NHP2, NIP7, NIPA2, NIT2, NKX2-3, NKX6-2, NLRP6, NME1, NME1-NME2, NME2, NME7, NNMT, NOL7, NOP10, NOP53, NOP58, NOSIP, NPTX2, NRTN, NSL1, NSMCE1, NSMCE3, NT5C3B, NTAN1, NTPCR, NUBP2, NUDC, NUDCD2, NUDT1, NUDT15, NUDT16L1, NUP35, NUTF2, NXT1, OAZ1, OAZ3, ODAM, OLFM4, OLIG3, OR1J2, OR2A25, OR2V1, OR52R1, OR5K3, OR5M3, OR8G3, ORC3, OSGEPL1, OST4, OSTC, OTOP3, PADI3, PAIP2, PAM16, PANX3, PARK7, PARL, PBDC1, PCGF6, PDCD5, PDCD6, PDCL3, PDHB, PDIA6, PEPD, PET100, PEX39, PEX7, PFDN1, PFDN6, PFN1, PGRMC2, PHB1, PHB2, PHF23, PHF5A, PHPT1, PIGB, PIGF, PIGP, PIGY, PIH1D1, PIH1D2, PIN1, PIN4, PINX1, PLA2G2C, PLAAT2, PLEKHS1, PMAIP1, PMF1, PMVK, POC5, POLE3, POLE4, POLR1C, POLR1H, POLR2F, POLR2G, POLR2I, POLR2J, POLR2L, POLR3K, POMP, PON3, POP4, POT1, POU4F2, PPA1, PPA2, PPIA, PPIB, PPIH, PPIL1, PPIL3, PPM1G, PPP1CA, PPP1R14B, PPP1R7, PPP1R8, PPP2R3C, PPP4C, PQBP1, PRADC1, PRDM13, PRDX1, PRDX2, PRDX4, PRDX5, PRELID1, PRG2, PRICKLE4, PRKAG1, PRKRA, PRMT1, PRMT3, PROK2, PRPF39, PRPH, PRPS2, PRR33, PRSS21, PRTN3, PSG8, PSMA2, PSMA3, PSMA4, PSMA5, PSMA6, PSMA7, PSMB1, PSMB3, PSMB4, PSMB5, PSMB6, PSMB7, PSMC2, PSMC3, PSMC4, PSMC5, PSMC6, PSMD13, PSMD14, PSMD4, PSMD6, PSMD7, PSMD8, PSMD9, PSME1, PSMG1, PSMG2, PSMG3, PTCD1, PTF1A, PTMA, PTPMT1, PTRH1, PTRHD1, PTS, PUF60, PXMP2, PYM1, R3HCC1, RAB13, RAB32, RAB44, RAB5IF, RAD51C, RAG2, RAMAC, RAMACL, RAMP1, RAN, RANBP1, RAP1B, RARS1, RARS2, RASSF10, RAX, RBBP7, RBIS, RBM45, RBMX, RBX1, RCBTB2, RCN2, RD3, RDH14, REM2, RER1, RERGL, REXO2, RFC4, RFC5, RFX8, RGCC, RGS18, RHEB, RIDA, RINT1, RMDN1, RNASEH2B, RND2, RNF114, RNF167, RNF181, RNF5, RNF7, RNFT1, ROMO1, ROPN1B, RPA2, RPA3, RPF1, RPIA, RPL10A, RPL13, RPL13A, RPL18, RPL18A, RPL21, RPL26L1, RPL27, RPL27A, RPL28, RPL3, RPL31, RPL35, RPL36, RPL36A, RPL39L, RPL7, RPL8, RPLP0, RPLP1, RPP21, RPS11, RPS13, RPS14, RPS15, RPS16, RPS19, RPS19BP1, RPS2, RPS20, RPS21, RPS24, RPS27L, RPS3, RPS5, RPS6, RPS7, RPS8, RPS9, RPSA, RSPH1, RTCB, RTF2, RTRAF, RUVBL1, RUVBL2, S100A2, S100A8, S100A9, SAC3D1, SAE1, SAMD3, SAMM50, SAP18, SARNP, SCAND1, SCCPDH, SCGB1D2, SCO1, SDF2L1, SDHB, SDHC, SDHD, SEC11A, SEC13, SEC14L3, SEC31B, SEC61B, SEC61G, SELENOH, SELENOS, SENP3, SERF2, SERPINA5, SET, SF3A3, SF3B5, SFR1, SGCE, SIM1, SIT1, SIX3, SIX6, SKIC8, SLA2, SLAMF6, SLC25A10, SLC25A3, SLC25A33, SLC35B3, SLC38A8, SLC6A19, SLC6A5, SLIRP, SMDT1, SMIM10, SMIM12, SMIM19, SMIM20, SNAPC5, SNAPIN, SNCG, SNF8, SNRNP25, SNRNP40, SNRPA1, SNRPB, SNRPB2, SNRPC, SNRPD1, SNRPD2, SNRPE, SNRPF, SNRPG, SNX2, SNX22, SNX3, SOD1, SPAG16, SPAG7, SPATA31A6, SPCS1, SPCS2, SPMAP2, SPMIP6, SRI, SRP14, SRSF3, SRSF7, SRSF9, SS18L2, SSBP1, SSNA1, SSR4, SSU72, STATH, STEAP1B, STOML2, STOML3, STX5, STX8, SUCLG1, SUGT1, SUMO1, SUMO3, SUPT4H1, SURF1, SURF2, SYCE1L, SYCP1, SYT8, TAF11, TALDO1, TARM1, TAS1R1, TAS2R40, TBCE, TBL2, TCEAL9, TCF15, TCFL5, TCP10L, TEFM, TERB2, TERF1, TESC, TEX26, TEX30, TFPT, THAP10, THAP11, THOC7, TIMCC, TIMM10, TIMM13, TIMM21, TIMM23, TIMM44, TIMM8B, TIMMDC1, TMA7, TMBIM4, TMED9, TMEM101, TMEM106C, TMEM11, TMEM126A, TMEM126B, TMEM141, TMEM14B, TMEM14C, TMEM186, TMEM230, TMEM243, TMEM255B, TMEM40, TMEM60, TMPRSS15, TMSB15A, TMSB4X, TNFAIP6, TNFRSF4, TNFRSF8, TNFSF18, TNNI1, TNS4, TOMM22, TOMM5, TOMM6, TPGS1, TPRKB, TRA2B, TRAPPC2L, TRAPPC6A, TREX2, TRIAP1, TRIM29, TRIR, TRMT10A, TRMT112, TRNAU1AP, TSFM, TSHR, TSLIG1, TSPAN12, TSPAN3, TSPO2, TTC1, TTC16, TTC19, TUBB4B, TUFM, TVP23B, TXN, TXNDC17, TXNL4A, TYRP1, TZMP1, U2AF1, UBB, UBE2E1, UBE2F, UBE2M, UBE2S, UBL5, UBTD1, UBXN1, UBXN8, UFC1, UFD1, UGT2B10, UMPS, UQCC2, UQCC3, UQCC4, UQCR11, UQCRC1, UQCRFS1, UQCRH, UQCRQ, URI1, UROD, UTP18, UTP6, VBP1, VDR, VPS25, VSX1, VSX2, WBP1, WDR53, WTAP, XBP1, XPNPEP3, XRCC4, XRCC6, XTBD1, YAE1, YBX1, YIF1B, YJEFN3, ZAN, ZBED8, ZCCHC17, ZCCHC9, ZDHHC4, ZDHHC6, ZG16, ZNF19, ZNF410, ZNF534, ZNF771, ZNHIT1, ZSWIM7
Column: NIHMS1777239-supplement-Supplementary_Tables_2__4-8.xlsx-Supplementary_Table-S4-Unnamed_12
Caption: 13 developmental stages and 8-16 brain structures. (See Supplementary methods and Supplementary Tables S1, **S2**)

Paper: PMC9133078
